Paper: PMC8467018
Gene lists read by software from the paper's tables and supplementary files (Rummagene). Names were converted to human gene symbols, whatever the organism studied; row order is not kept.

Column: diagnostics-11-01550.nxml--Gene
Caption: male partner PCD [57,61,62,83,84,85,86,97,98,99,100,101] and for some known PCD genes [50,66,102,103,104], as summarized in **Table 3**  Reported ICSI treatments and outcomes in PCD patients-ZMYND10CFAP74DNAAF6DNAAF7SPAG6RSPH3DNAH9LRRC6
Genes (7): SPAG6 DNAAF6 DNAH9 RSPH3 CFAP74 ZMYND10 DNAAF11
